Source: Rummagene, which extracts columns of genes from supplementary tables. Genes are given as human symbols even where the study used another organism, and not in the table's order.

Genes (9): IL13, IL17A, IL17D, IL2, IL22, IL31, IL4, IL5, IL9
Column: fimmu-14-1292568.nxml--Analytes_below_detection_threshold_N_17

Paper: PMC10711274
